Paper: PMC7393400
Source: Rummagene, which extracts columns of genes from supplementary tables. Genes are given as human symbols even where the study used another organism, and not in the table's order.

Column: main.nxml--mRNA
Caption: pairs with shared miRNA was calculated, and the positive expressed lncRNA-mRNA pairs were screened (**Table 2**)  lncRNA-miRNA-mRNA pairsIGF2BP2IGF2BP3KLK6GJB3SOX6OCA2GABBR2BARX1PRDM13PTPRZ1FBN3CCKBRDLX6ALKAL2KLHL34CAMKVRNF182POLR2FIL12RB2WNT6
Genes (20): ALKAL2, BARX1, CAMKV, CCKBR, DLX6, FBN3, GABBR2, GJB3, IGF2BP2, IGF2BP3, IL12RB2, KLHL34, KLK6, OCA2, POLR2F, PRDM13, PTPRZ1, RNF182, SOX6, WNT6
